Paper: PMC2843693
Source: Rummagene, which extracts columns of genes from supplementary tables. Genes are given as human symbols even where the study used another organism, and not in the table's order.

Column: v1.xml-Table_2-Affected_Gene
Genes (6): APC KRAS PTEN SMAD4 TGFBR2 TP53
